Paper: PMC3494448
Gene lists read by software from the paper's tables and supplementary files (Rummagene). Names were converted to human gene symbols, whatever the organism studied; row order is not kept.

Column: bjc2012390x9.xls-Supp_Table_S6-Unnamed_1
Caption: Click here for additional data file
Genes (247): ABCA2, ACTMAP, ADAT1, ADPRM, AMIGO1, ANAPC11, ANLN, AQR, ARHGEF17, ASB3, ASF1B, ASPM, ATAD2, AURKA, AURKB, BARD1, BCL2L12, BID, BIRC5, BLTP2, BRCA1, BTG3, BUB1, C17orf58, C1QTNF1, C3orf18, C5orf34, CACNA1H, CALU, CBX7, CCDC14, CCNA2, CCNB1, CCNB2, CCNE2, CDC20, CDC23, CDC25A, CDC25C, CDC5L, CDCA3, CDCA5, CDCA8, CDK2, CDK4, CDK6, CDKN2C, CDKN3, CDT1, CENPA, CENPE, CENPF, CENPK, CENPN, CENPU, CENPW, CEP55, CERK, CHAF1B, CHEK1, CIP2A, CKAP2L, CKS2, CLCN4, CNTN1, COPS3, CSNK2A1, CYYR1, DBF4, DDX39A, DEPDC1, DESI2, DHFR, DLGAP5, DNAJC22, DONSON, DSTN, DTL, E2F6, ECT2, EME1, EPB41L1, ERBIN, ESPL1, ESYT2, EZH2, FAIM2, FANCI, FBLN7, FBXO5, FEN1, FGD5, FIGNL1, FNDC4, FOXM1, GAS2L1, GAS2L3, GGH, GINS1, GINS2, GMNN, GPR22, GTF3C3, H1-10, H2AZ1, HAUS8, HEXIM1, HMGB2, HMMR, HPCAL4, HSPB7, HTRA1, IFT57, IKBIP, INTS7, IQGAP3, JPT1, KIF11, KIF14, KIF15, KIF18A, KIF20A, KIF22, KIF23, KIF4A, KLHL23, KLHL7, KNL1, KPNA2, LFNG, LMNB1, LRP1B, LTBP1, MAP1A, MCM2, MCM3, MCM4, MCM6, MCM7, MCM8, MCOLN3, MCPH1, MELK, MIEF1, MKI67, MND1, MTFR2, MTHFD2, NCAPG, NCAPG2, NDC80, NDE1, NEK2, NF2, NR2C2AP, NTAQ1, NTRK2, NUDCD1, NUDT21, NUF2, NUP85, NUSAP1, PATL1, PBK, PCLAF, PCNA, PIMREG, PKD1, PLK4, PPP1R3C, PRC1, PRIM1, PTH1R, PTHLH, PTTG1, RAB39B, RAB6B, RACGAP1, RAD51AP1, RAI2, RARS2, RASD2, RBM17, REEP2, RFC2, RFC4, RFC5, RFWD3, RMI1, RNASEH2A, RNF112, RNF180, RPL39L, RRM1, RRM2, RSPO3, RUVBL2, SACK1D, SEMA3E, SGO2, SHCBP1, SHMT2, SIRT5, SKA2, SKP2, SLBP, SLC24A3, SLC25A40, SMC5, SMYD2, SNX33, SPAG5, SPC25, SPIB, SPRYD3, SUGP2, SUZ12, TACC3, TCF19, THOC6, TIMELESS, TLCD5, TMEM18, TMPO, TMX4, TNS1, TOP2A, TOPBP1, TPX2, TRIP13, TSPAN7, TSR1, TTK, TUBA1C, TYMS, UBE2C, UBE2S, UBE2T, WDR17, WEE1, YIPF6, YPEL5, YWHAE, ZDHHC13, ZNF263, ZNF367, ZWINT

Column: bjc2012390x6.xls-Supp_Table_S3-Unnamed_1
Caption: Click here for additional data file
Genes (266): ABHD14A, ACVR2A, ADGRB3, AFAP1L2, AKT3, AMIGO1, ANLN, AP3S2, ARL2, ARL3, ARL6IP5, ASPM, ATAD2, ATP6AP2, ATP8B3, ATRAID, AURKA, AURKB, BABAM2, BARD1, BDH2, BIRC5, BLTP1, BORCS7, BRCA1, BSCL2, BTG3, BUB1, C17orf58, C1QTNF2, C2CD2, C5orf34, CAAP1, CBX7, CBY1, CC2D2A, CCDC91, CCNA2, CCNB1, CCNB2, CCNE2, CCPG1, CCSER2, CD44, CDC20, CDC25C, CDCA2, CDCA3, CDCA5, CDCA8, CDK19, CDKN3, CENPA, CENPE, CENPF, CENPU, CEP55, CERK, CETN2, CKAP2L, CKAP5, CLASP2, CLN5, CLPTM1L, CNPY4, COBLL1, COG5, CPED1, CREBL2, CYB561A3, CYP2U1, DDIT3, DDX39A, DEFB1, DEK, DEPDC1, DEPDC1B, DHRS7, DHX57, DLGAP5, DMAC1, DNAI4, DNAJB1, DNAJC5, DNMT1, DONSON, DUSP12, DUSP19, DYNLRB2, E2F8, EIF2AK3, EIF4ENIF1, ERBIN, ERCC4, ERI1, ERICH1, ESPL1, EVI5, EYA2, EZH2, FAXDC2, FBLN7, FBXL15, FBXL2, FBXO5, FCGRT, FGD5, FOXD1, FOXM1, GAS2L1, GAS2L3, GFUS, GIT2, GLUD1, GMNN, GNB5, GNG11, GTSE1, HES4, HJURP, HMGB2, HMMR, HPS4, HSDL2, HSPA1A, HSPD1, IARS2, IFIT1, IFIT5, IFRD1, IFT74, IQGAP3, JPT1, KCTD12, KIF11, KIF14, KIF15, KIF18A, KIF20A, KIF2C, KIF4A, KLHL9, KRT18, L3MBTL2, LGALS1, LIMCH1, LMBRD1, LRP1B, LRRC49, LSAMP, MAGI3, MB21D2, MCAT, MCM10, MED29, MEF2C, MELK, MKI67, MMAA, MYEF2, MYO19, NAP1L2, NAP1L3, NAT14, NCAPG, NCAPG2, NCAPH, NCEH1, NDC80, NEIL3, NEK2, NGLY1, NLRP1, NME5, NR2C2AP, NR3C2, NRSN2, NSMCE3, NUDT7, NUF2, OSBPL1A, OSBPL5, PARPBP, PBK, PCBD2, PDIA3, PEX12, PGAP1, PGM3, PID1, PLAA, PLEKHA5, PMM2, PNMA1, PSENEN, PSKH1, PTPN13, PTTG1, RAB39B, RAB3GAP2, RACGAP1, RBBP8, REEP4, RIMS2, RNASEH2A, RNF180, RRAGA, SACK1D, SCRG1, SELENOM, SENP8, SGMS1, SGO2, SHOX2, SLBP, SLC18B1, SLC24A3, SLC25A12, SLC25A13, SMARCA2, SMDT1, SNAPC5, SNX33, SOX8, SPAG5, SPC25, SPCS2, SPIN1, STOML1, SUGP2, SYNPO2, TCEAL1, TCTN3, TDRD6, TERF2, TGIF1, TIMELESS, TIMM10B, TLCD5, TMEM47, TMX4, TNFRSF10B, TOP2A, TOPBP1, TPX2, TRIM68, TRIM69, TRIP13, TROAP, TSPAN31, TSR2, TTK, UBE2C, UBLCP1, UNC119B, WDFY3, WDR17, WDR5B, YIPF6, YPEL5, ZC3H12B, ZMAT1, ZNF266, ZNF280B, ZSWIM5, ZSWIM6
